Paper: PMC3465532 (part 6 of 7)
Gene lists read by software from the paper's tables and supplementary files (Rummagene). Names were converted to human gene symbols, whatever the organism studied; row order is not kept.

Column: NIHMS393293-supplement-3.xls-Basal_deletions-2q36_3
Genes (205): AAMP ABCA12 ABCB6 ACADL ACKR3 ACSL3 ADAM23 AGAP1 AGFG1 ALPG ALPI ALPP ANKZF1 AP1S3 ARL4C ARMC9 ARPC2 ASB18 ASIC4 ATG16L1 ATG9A ATIC B3GNT7 BARD1 BCS1L C2orf72 C2orf80 CAB39 CATIP CCL20 CCNYL1 CDK5R2 CFAP65 CHPF CHRND CHRNG CMKLR2 CNOT9 CNPPD1 COL4A3 COL4A4 COL6A3 COPS7B COPS8 CPO CPS1 CREB1 CRYBA2 CRYGA CRYGB CRYGC CRYGD CTDSP1 CUL3 CXCR1 CXCR2 CYP27A1 DAW1 DES DGKD DIS3L2 DNAJB2 DNER DNPEP DOCK10 DRC11 DYTN ECEL1 EEF1B2 EFHD1 EIF4E2 EPHA4 ERBB4 FAM124B FARSB FASTKD2 FBXO36 FEV FN1 FZD5 GBX2 GIGYF2 GLB1L GMPPA GPBAR1 GPR55 HJURP HTR2B ICOS IDH1 IGFBP2 IGFBP5 IHH IKZF2 INHA INO80D INPP5D IRS1 ITM2C KANSL1L KCNE4 KCNJ13 KLF7 LANCL1 LRRFIP1 MAP2 MDH1B METTL21A MFF MLPH MOGAT1 MREG MRPL44 MYL1 NDUFS1 NEU2 NGEF NHEJ1 NMUR1 NPPC NRP2 NUCLEOLIN NYAP2 OBSL1 PARD3B PAX3 PDE6D PECR PID1 PIKFYVE PLCD4 PLEKHM3 PNKD PRKAG3 PRLH PSMD1 PTH2R PTMA PTPRN RAB17 RESP18 RETREG2 RHBDD1 RNF25 RPE RPL37A RUFY4 SAG SCG2 SERPINE2 SGPP2 SH3BP4 SLC11A1 SLC16A14 SLC19A3 SLC23A3 SLC4A3 SMARCAL1 SNORC SP100 SP110 SP140 SP140L SPAG16 SPATA3 SPEG SPHKAP SPP2 STK11IP STK16 STK36 TEX44 TIGD1 TM4SF20 TMBIM1 TMEM169 TMEM198 TNP1 TNS1 TRIP12 TRPM8 TTLL4 TUBA4A TUBA4B UGT1A1 UGT1A10 UGT1A3 UGT1A4 UGT1A5 UGT1A6 UGT1A7 UGT1A8 UGT1A9 UNC80 USP37 USP40 VIL1 VWC2L WDFY1 WNT10A WNT6 XRCC5 ZDBF2 ZFAND2B ZNF142

Column: NIHMS393293-supplement-3.xls-Basal_deletions-12q13_13
Genes (288): AAAS ACKR5 ACVR1B ACVRL1 ADAMTS20 ADCY6 AGAP2 AMHR2 AMIGO2 ANKRD33 ANKRD52 ANO6 ANP32D APOF AQP2 AQP5 AQP6 ARF3 ARHGAP9 ARHGEF25 ARID2 ASB8 ASIC1 ATF1 ATF7 ATG101 ATP23 ATP5F1B ATP5MC2 AVIL B4GALNT1 BAZ2A BCDIN3D BIN2 BLOC1S1 C1QL4 CACNB3 CALCOCO1 CBX5 CCDC184 CCNT1 CD63 CDK2 CDK4 CELA1 CERS5 CNPY2 COL2A1 COPZ1 COQ10A COX14 COXFA4L2 CS CSAD CSRNP2 CTDSP2 CYP27B1 DAZAP2 DBX2 DCD DCTN2 DDIT3 DDN DDX23 DGKA DHH DIP2B DNAJC14 DNAJC22 DRC2 DTX3 EEF1AKMT3 EIF4B ENDOU ERBB3 ESPL1 ESYT1 FAIM2 FAM186A FAM186B FIGNL2 FKBP11 FMNL3 GALNT6 GDF11 GLI1 GLS2 GPD1 GPR84 GTSF1 GXYLT1 H1-7 HDAC7 HIGD1C HNRNPA1 HOXC10 HOXC11 HOXC12 HOXC13 HOXC4 HOXC5 HOXC6 HOXC8 HOXC9 HSD17B6 IGFBP6 IKZF4 IL23A INHBC INHBE IRAK4 ITGA5 ITGA7 ITGB7 KANSL2 KCNH3 KIF5A KRT1 KRT18 KRT2 KRT3 KRT4 KRT5 KRT6A KRT6B KRT6C KRT7 KRT71 KRT72 KRT73 KRT74 KRT75 KRT76 KRT77 KRT78 KRT79 KRT8 KRT80 KRT81 KRT82 KRT83 KRT84 KRT85 KRT86 LACRT LALBA LARP4 LETMD1 LIMA1 LMBR1L LRIG3 LRP1 LYLDT1 MAP3K12 MBD6 MCRS1 METTL1 MIP MMP19 MUCL1 MYG1 MYL6 MYL6B MYO1A NAB2 NABP2 NACA NCKAP1L NCKAP5L NELL2 NEMP1 NEUROD4 NFE2 NPFF NR4A1 NXPH4 OR10A7 OR10AD1 OR10P1 OR6C1 OR6C2 OR6C3 OR6C4 OR6C6 OR6C65 OR6C68 OR6C70 OR6C74 OR6C75 OR6C76 OR8S1 OR9K2 ORMDL2 OS9 PA2G4 PAN2 PCBP2 PCED1B PDE1B PFDN5 PFKM PIP4K2C PMEL POU6F1 PPHLN1 PPP1R1A PRICKLE1 PRIM1 PRKAG1 PRPF40B PRPH PRR13 PTGES3 PUS7L PYM1 R3HDM2 RAB5B RACGAP1 RAPGEF3 RARG RBMS2 RDH16 RDH5 RHEBL1 RND1 RNF41 RPAP3 RPL41 RPS26 SARNP SCAF11 SCN8A SDR9C7 SENP1 SHMT2 SLC11A2 SLC16A7 SLC38A1 SLC38A2 SLC38A4 SLC39A5 SLC48A1 SLC4A8 SLC61A1 SMAGP SMARCC2 SMARCD1 SMUG1 SOAT2 SP1 SP7 SPATS2 SPRYD3 SPRYD4 STAC3 STAT2 STAT6 SUOX TAC3 TAMALIN TARBP2 TESPA1 TFCP2 TIMELESS TMBIM6 TMEM106C TMEM117 TMPRSS12 TMT1A TMT1B TNS2 TROAP TSFM TSPAN31 TUBA1A TUBA1B TUBA1C TWF1 VDR WNT1 WNT10B YAF2 ZBTB39 ZC3H10 ZCRB1 ZNF385A ZNF641 ZNF740

Column: NIHMS393293-supplement-3.xls-Basal_deletions-9q34_3
Genes (210): ABCA2 ABL1 ABO ADAMTS13 ADAMTSL2 AGPAT2 AIF1L AJM1 AK1 AK8 ANAPC2 ARRDC1 ASB6 ASS1 BARHL1 BBLN BRD3 BRD3OS C8G C9orf50 C9orf78 CACFD1 CACNA1B CAMSAP1 CARD9 CCDC183 CDK9 CEL CERCAM CFAP157 CFAP77 CIMIP2A CIZ1 CLIC3 COL5A1 COQ4 CRAT CYSRT1 DBH DDX31 DIPK1B DNLZ DNM1 DOLK DOLPP1 DPH7 DPM2 DPP7 DYNC2I2 EDF1 EEIG1 EGFL7 EHMT1 ENDOG ENG ENTPD2 ENTPD8 ENTR1 EXD3 EXOSC2 FAM163B FAM78A FBXW5 FCN1 FCN2 FIBCD1 FNBP1 FPGS FUBP3 FUT7 GARNL3 GBGT1 GFI1B GLE1 GLT6D1 GOLGA2 GPR107 GPSM1 GRIN1 GTF3C4 GTF3C5 IER5L INPP5E KCNT1 KYAT1 LAMC3 LCN1 LCN10 LCN12 LCN15 LCN2 LCN6 LCN8 LCN9 LCNL1 LHX3 LRRC26 LRRC8A LRSAM1 MAMDC4 MAN1B1 MED22 MED27 MIGA2 MRPL41 MRPS2 MYMK NACC2 NAIF1 NCS1 NDOR1 NELFB NIBAN2 NOTCH1 NOXA1 NPDC1 NRARP NSMF NTMT1 NTNG2 NUP188 NUP214 OBP2A OBP2B ODF2 OLFM1 PAEP PAXX PHPT1 PHYHD1 PIERCE1 PIP5KL1 PKN3 PLPP7 PMPCA PNPLA7 POMT1 PPP1R26 PRDM12 PRRC2B PRRX2 PTGDS PTGES PTGES2 PTPA PTRH1 QRFP QSOX2 RABL6 RALGDS RAPGEF1 REXO4 RNF208 RPL12 RPL7A RXRA SAPCD2 SARDH SEC16A SET SETX SH2D3C SH3GLB2 SLC25A25 SLC27A4 SLC2A6 SLC2A8 SLC34A3 SNAPC4 SOHLH1 SPACA9 SPOUT1 SPTAN1 SSNA1 ST6GALNAC4 ST6GALNAC6 STKLD1 STPG3 STXBP1 SURF1 SURF2 SURF4 SURF6 SWI5 TBC1D13 TMEM141 TMEM203 TMEM250 TOR1A TOR1B TOR2A TOR4A TPRN TRAF2 TRUB2 TSC1 TTC16 TTF1 TUBB4B UAP1L1 UBAC1 UCK1 URM1 USP20 VAV2 WDR5 ZDHHC12 ZER1 ZMYND19 ZNF79

Column: NIHMS393293-supplement-3.xls-Basal_deletions-19q13_43
Genes (30): A1BG C19orf18 CHMP2A MZF1 RPS5 SLC27A5 TRIM28 UBE2M ZBTB45 ZNF132 ZNF135 ZNF256 ZNF274 ZNF324 ZNF324B ZNF329 ZNF417 ZNF418 ZNF446 ZNF497 ZNF544 ZNF552 ZNF584 ZNF606 ZNF8 ZNF814 ZNF837 ZSCAN1 ZSCAN18 ZSCAN22

Column: NIHMS393293-supplement-3.xls-Basal_deletions-6p25_3
Genes (34): BPHL CDYL DUSP22 ECI2 EXOC2 F13A1 FAM217A FAM50B FARS2 FOXC1 FOXF2 FOXQ1 GMDS HUS1B IRF4 LY86 LYRM4 MYLK4 NQO2 NRN1 PPP1R3G PRP4K PSMG4 PXDC1 RIPK1 RPP40 RREB1 SERPINB1 SERPINB6 SERPINB9 SLC22A23 TUBB2A TUBB2B WRNIP1

Column: NIHMS393293-supplement-3.xls-Basal_deletions-11q25
Genes (246): AASDHPPT ABCG4 ACAD8 ACAT1 ACRV1 ADAMTS15 ADAMTS8 ALG9 ALKBH8 ANKK1 APLP2 APOA1 APOA4 APOA5 APOC3 ARCN1 ARHGAP20 ARHGAP32 ARHGEF12 ATM ATP5MG B3GAT1 BACE1 BARX2 BCL9L BCO2 BLID BSX BTG4 BUD13 C11orf52 C11orf65 C11orf71 C11orf87 C2CD2L CADM1 CARD16 CARD18 CASP1 CASP12 CASP4 CASP5 CBL CCDC15 CD3D CD3E CD3G CDON CENATAC CEP164 CFAP68 CHEK1 CLDN25 CLMP CRTAM CRYAB CUL5 CWF19L2 CXCR5 DCPS DDI1 DDX10 DDX25 DDX6 DIXDC1 DLAT DPAGT1 DRC12 DRD2 DSCAML1 DYNC2H1 EI24 ELMOD1 ESAM ETS1 EXPH5 FDX1 FDXACB1 FEZ1 FLI1 FOXR1 FOXRED1 FXYD2 FXYD6 FYRD1 GLB1L2 GLB1L3 GRAMD1B GRIA4 GRIK4 GUCY1A2 H2AX HEPACAM HEPN1 HINFP HMBS HOATZ HSPA8 HSPB2 HTR3A HTR3B HYLS1 HYOU1 IFT46 IGSF9B IL10RA IL18 JAM3 JAML JHY KBTBD3 KCNJ1 KCNJ5 KIRREL3 KMT2A LAYN MCAM MFRP MPZL2 MPZL3 MSANTD2 MSANTD4 NCAM1 NCAPD3 NECTIN1 NFRKB NHERF4 NKAPD1 NLRX1 NNMT NPAT NRGN NTM NXPE1 NXPE2 NXPE4 OAF OPCML OR10G4 OR10G7 OR10G8 OR10G9 OR10S1 OR4D5 OR6M1 OR6T1 OR6X1 OR8A1 OR8B12 OR8B2 OR8B3 OR8B4 OR8B8 OR8D1 OR8D2 OR8D4 OR8G5 PAFAH1B2 PANX3 PATE1 PATE2 PATE3 PATE4 PCSK7 PDGFD PHLDB1 PIH1D2 PKNOX2 PLET1 POGLUT3 POU2AF1 POU2AF2 POU2AF3 POU2F3 PPP2R1B PRDM10 PTS PUS3 RBM7 RDX REXO2 RNF214 RNF26 ROBO3 ROBO4 RPS25 RPUSD4 SC5D SCN2B SCN3B SCN4B SDHD SIAE SIDT2 SIK2 SIK3 SIRAL1 SLC35F2 SLC37A2 SLC37A4 SLN SNX19 SORL1 SPA17 SPATA19 SRPRA ST14 ST3GAL4 STT3A TAGLN TBCEL TECTA TEX12 THY1 THYN1 TIMM8B TIRAP TLCD5 TMEM218 TMEM225 TMEM25 TMEM45B TMPRSS13 TMPRSS4 TMPRSS5 TP53AIP1 TRAPPC4 TREH TRIM29 TTC12 TTC36 UBASH3B UBE4A UPK2 USP2 USP28 VPS11 VPS26B VSIG2 VWA5A ZBTB16 ZBTB44 ZC3H12C ZNF202 ZPR1 ZW10

Column: NIHMS393293-supplement-3.xls-Basal_deletions-5q11_2
Genes (162): ACOT12 ACTBL2 ADAMTS6 ADGRV1 AGGF1 ANKRA2 ANKRD31 ANKRD34B ANKRD55 AP3B1 ARB2A ARHGEF28 ARL15 ARRDC3 ARSB ATG10 BDP1 BHMT BHMT2 BTF3 CARTPT CCDC125 CCNB1 CCNH CCNO CD180 CDC20B CDK7 CENPH CENPK CERT1 CETN3 CKMT2 CMYA5 COX7C CRHBP CWC27 DDX4 DEPDC1B DHFR DHX29 DIMT1 DMGDH EDIL3 ELOVL7 EMB ENC1 ERBIN ERCC8 ESM1 F2R F2RL1 F2RL2 FAM151B FAM169A FCHO2 FOXD1 FST GAPT GCNT4 GFM2 GPBP1 GPX8 GTF2H2 GTF2H2C GZMA GZMK HAPLN1 HEXB HMGCR HOMER1 HSPB3 HTR1A IL31RA IL6ST IPO11 IQGAP2 ISL1 ITGA1 ITGA2 JMY KGD4 KIF2A LHFPL2 LRRC70 LYSMD3 MAP1B MAP3K1 MARVELD2 MAST4 MBLAC2 MCCC2 MEF2C MIER3 MOCS2 MRPS27 MSH3 MTREX MTX3 NAIP NDUFAF2 NDUFS4 NLN NR2F1 NSA2 OCLN OTP PARP8 PDE4D PDE8B PELO PIK3R1 PLK2 PLPP1 POC5 POLK POLR3G POU5F2 PPWD1 PTCD2 RAB3C RAD17 RASA1 RASGRF2 RGS7BP RNF180 RPS23 S100Z SCAMP1 SERINC5 SETD9 SGTB SLC30A5 SLC38A9 SMIM15 SMN1 SNX18 SPZ1 SREK1 SREK1IP1 SSBP2 SV2C TAF9 TBCA TENT2 THBS4 TMEM161B TMEM167A TMEM171 TMEM174 TNPO1 TRAPPC13 TRIM23 UTP15 VCAN WDR41 XRCC4 ZBED3 ZCCHC9 ZFYVE16 ZNF366 ZSWIM6

Column: NIHMS393293-supplement-3.xls-Basal_deletions-4p14
Genes (61): ADGRA3 ANAPC4 APBB2 ARAP2 ATP8A1 BEND4 CCDC149 CCKAR CHRNA9 DCAF4L1 DHX15 DTHD1 FAM114A1 GBA3 GRXCR1 KCNIP4 KCTD8 KLB KLF3 KLHL5 LGI2 LIAS LIMCH1 N4BP2 NSUN7 NWD2 PCDH7 PDS5A PGCKA1 PGM2 PHOX2B PI4K2B PPARGC1A PTTG2 RBM47 RBPJ RELL1 RFC1 RHOH RPL9 SEL1L3 SEPSECS SHISA3 SLC30A9 SLC34A2 SMIM14 SMIM20 SOD3 STIM2 TBC1D1 TBC1D19 TLR1 TLR10 TLR6 TMEM156 TMEM33 UBE2K UCHL1 UGDH WDR19 ZCCHC4

Column: NIHMS393293-supplement-3.xls-Basal_deletions-16q12_1
Genes (60): ABCC11 ABCC12 ADCY7 AKTIP AMFR BBS2 BRD7 C16orf78 CAPNS2 CBLN1 CES1 CES5A CHD9 CNEP1R1 CYLD DNAJA2 FTO GNAO1 GPT2 HDIP1 HEATR3 IRX3 IRX5 IRX6 ITFG1 LONP2 LPCAT2 MMP2 MT1A MT1B MT1E MT1F MT1G MT1H MT1M MT1X MT2A MT3 MT4 MYLK3 N4BP1 NETO2 NKD1 NOD2 NUDT21 OGFOD1 ORC6 PHKB RBL2 RPGRIP1L SALL1 SHCBP1 SIAH1 SLC6A2 SNX20 TENT4B TOX3 VPS35 ZNF267 ZNF423

Column: NIHMS393293-supplement-3.xls-Basal_deletions-20p13
Genes (94): ADAM33 ADISSP ADRA1D ANGPT4 AP5S1 ATRN AVP BMP2 C20orf141 C20orf202 C20orf96 CDC25B CDS2 CENPB CHGB CPXM1 CRLS1 CSNK2A1 DDRGK1 DEFB125 DEFB126 DEFB127 DEFB128 DEFB129 DEFB132 DNAAF9 EBF4 FAM110A FASTKD5 FERMT1 FKBP1A GFRA4 GNRH2 GPCPD1 HAO1 HSPA12B IDH3B ITPA LRRN4 MAVS MCM8 MRPS26 NOP56 NRSN2 NSFL1C OXT PANK2 PCED1A PCNA PDYN PLCB1 PRND PRNP PROKR2 PSMF1 PTPRA RAD21L1 RASSF2 RBCK1 RNF24 RSPO4 SCRT2 SDCBP2 SHLD1 SIGLEC1 SIRPA SIRPB1 SIRPB2 SIRPD SIRPG SLC23A2 SLC4A11 SLC52A3 SMOX SNPH SNRPB SOX12 SPEF1 SRXN1 STK35 TBC1D20 TCF15 TGM3 TGM6 TMC2 TMEM230 TMEM74B TMX4 TRIB3 TRMT6 UBOX5 VPS16 ZCCHC3 ZNF343

Column: NIHMS393293-supplement-3.xls-Basal_deletions-22q13_31
Genes (119): A4GALT ACO2 ACR ADM2 ALG12 ARFGAP3 ARHGAP8 ARSA ATP5MGL ATXN10 BIK BRD1 CCDC134 CDPF1 CELSR1 CENPM CERK CHADL CHKB CIMAP1B CPT1B CRELD2 CSDC2 CYB5R3 CYP2D6 CYP2D7 DENND6B DESI1 DNAJB7 EFCAB6 EP300 FBLN1 GRAMD4 GTSE1 HDAC10 IL17REL KIAA0930 KLHDC7B L3MBTL2 LMF2 MAPK11 MAPK12 MAPK8IP2 MCAT MCHR1 MEI1 MIOX MLC1 MOV10L1 MPPED1 NAGA NCAPH2 NDUFA6 NFAM1 NUP50 PACSIN2 PANX2 PARVB PARVG PHETA2 PHF21B PHF5A PIM3 PKDREJ PLXNB2 PMM1 PNPLA3 PNPLA5 POLDIP3 POLR3H PPARA PPP6R2 PRR5 PRR5-ARHGAP8 RABL2B RANGAP1 RBX1 RIBC2 RRP7A RTL6 SAMM50 SBF1 SCO2 SCUBE1 SELENOO SERHL2 SHANK3 SHISAL1 SIRAL2 SLC25A17 SMC1B SMDT1 SNU13 SREBF2 ST13 SULT4A1 SYCE3 TAFA5 TBC1D22A TCF20 TEF TNFRSF13C TOB2 TRABD TRMU TSPO TTC38 TTLL1 TTLL12 TTLL8 TUBGCP6 TYMP UPK3A WBP2NL WNT7B XPNPEP3 XRCC6 ZBED4 ZC3H7B

Column: NIHMS393293-supplement-3.xls-Basal_deletions-12q23_1
Genes (208): ABTB3 ACACB ACAD10 ACSS3 ACTR6 ALDH1L2 ALDH2 ALKBH2 ALX1 AMDHD1 ANAPC7 ANKRD13A ANKS1B ANO4 APAF1 APPL2 ARL1 ARPC3 ASCL1 ASCL4 ATP2A2 ATP2B1 ATXN2 BLTP3B BRAP BTG1 C12orf42 C12orf75 C12orf76 CCDC38 CCDC59 CCDC63 CCER1 CDK17 CEP290 CEP83 CFAP54 CFAP73 CHPT1 CHST11 CKAP4 CMKLR1 CORO1C CRADD CRY1 CUX2 DAO DCN DDX54 DEPDC4 DRAM1 DRC10 DTX1 DUSP6 EEA1 EID3 ELK3 EPYC ERP29 FAM216A FAM222A FBXO21 FBXW8 FGD6 FICD FOXN4 GALNT4 GARIN6 GAS2L3 GIT2 GLT8D2 GLTP GNPTAB GPN3 HAL HCFC2 HECTD4 HRK HSP90B1 HVCN1 IFT81 IGF1 IKBIP ISCU KCTD10 KERA KITLG KSR2 LHX5 LIN7A LRRIQ1 LTA4H LUM MAP1LC3B2 MAPKAPK5 MED13L METAP2 METTL25 MGAT4C MMAB MRPL42 MTERF2 MVK MYBPC1 MYF5 MYF6 MYL2 MYO1H NAA25 NAV3 NDUFA12 NEDD1 NFYB NOPCHAP1 NOS1 NR1H4 NR2C1 NT5DC3 NTN4 NTS NUAK1 NUDT4 NUP37 OAS1 OAS2 OAS3 PAH PARPBP PAWR PHETA1 PLBD2 PLEKHG7 PLXNC1 PMCH POC1B POLR3B PPFIA2 PPP1CC PPP1R12A PPTC7 PRDM4 PTPN11 PTPRQ PWP1 RAD9B RASAL1 RASSF9 RBM19 RFX4 RIC8B RITA1 RLIG1 RNFT2 RPH3A RPL6 SART3 SCYL2 SDS SDSL SELPLG SH2B3 SLC17A8 SLC25A3 SLC41A2 SLC5A8 SLC6A15 SLC8B1 SNRPF SOCS2 SPIC SPRING1 SSH1 STAB2 SVOP SYCP3 SYT1 TBX3 TBX5 TCHP TCP11L2 TCTN1 TDG TESC TMCC3 TMEM116 TMEM119 TMEM263 TMPO TMTC2 TMTC3 TPCN1 TRAFD1 TRPV4 TSPAN19 TXNRD1 UBE2N UBE3B UNG UQCC6 USP30 USP44 UTP20 VEZT VPS29 WASHC3 WASHC4 WSCD2 ZC3H11D

Column: NIHMS393293-supplement-3.xls-Basal_deletions-4p16_3
Genes (183): ABLIM2 ACOX3 ADD1 ADGRA3 ADRA2C AFAP1 ANAPC4 APBB2 ARAP2 ASPNAT ATP5ME ATP8A1 BEND4 BLOC1S4 BOD1L1 BST1 C1QTNF7 C4orf50 CC2D2A CCDC149 CCKAR CD38 CFAP184 CHRNA9 CLNK CLRN2 CPEB2 CPLX1 CPZ CRMP1 CTBP1 CYTL1 DCAF16 DCAF4L1 DEFB131A DGKQ DHX15 DOK7 DRD5 DTHD1 EVC EVC2 FAM114A1 FAM184B FAM193A FAM53A FBXL5 FGFBP1 FGFBP2 FGFR3 FGFRL1 GAK GBA3 GPR78 GRK4 GRPEL1 GRXCR1 HAUS3 HGFAC HMX1 HS3ST1 HTRA3 HTT IDUA JAKMIP1 KCNIP4 KCTD8 KIAA0232 KLB KLF3 KLHL5 LAP3 LCORL LDB2 LETM1 LGI2 LIAS LIMCH1 LRPAP1 LYAR MAEA MAN2B2 MED28 MRFAP1 MRFAP1L1 MSANTD1 MSX1 MXD4 MYL5 N4BP2 NCAPG NELFA NICOL1 NKX3-2 NOP14 NSD2 NSG1 NSUN7 NWD2 OTOP1 PACRGL PCDH7 PCGF3 PDE6B PDS5A PGCKA1 PGM2 PHOX2B PI4K2B PIGG POLN PPARGC1A PPP2R2C PROM1 PSAPL1 PTTG2 QDPR RAB28 RBM47 RBPJ RELL1 RFC1 RGS12 RHOH RNF212 RNF4 RPL9 S100P SEL1L3 SEPSECS SH3BP2 SH3TC1 SHISA3 SLBP SLC26A1 SLC2A9 SLC30A9 SLC34A2 SLC49A3 SLC75A1 SLIT2 SMIM14 SMIM20 SOD3 SORCS2 SPON2 STIM2 STK32B STX18 TACC3 TADA2B TAPT1 TBC1D1 TBC1D14 TBC1D19 TLR1 TLR10 TLR6 TMEM128 TMEM129 TMEM156 TMEM175 TMEM33 TNIP2 TRMT44 UBE2K UCHL1 UGDH USP17L2 UVSSA WDR1 WDR19 WFS1 ZBED11 ZBTB49 ZCCHC4 ZFYVE28 ZNF141 ZNF518B ZNF595 ZNF718 ZNF721 ZNF732

Column: NIHMS393293-supplement-3.xls-Basal_deletions-2p25_3
Genes (109): ACP1 ADAM17 ADCY3 ADGRF3 ADI1 ALKAL2 ALLC APOB ASAP2 ASXL2 ATAD2B ATP6V1C2 CENPA CENPO CIB4 CIMIP2C CIMIP5 CMPK2 COLEC11 CPSF3 CYRIA CYS1 DDX1 DNAJC27 DNMT3A DPYSL5 DRC1 DTNB E2F6 EFR3B EIPR1 FAM110C FAM228A FKBP1B GDF7 GEN1 GREB1 GRHL1 HADHA HADHB HPCAL1 HS1BP3 IAH1 ID2 ITGB1BP1 ITSN2 KCNF1 KCNK3 KCNS3 KIDINS220 KIF3C KLF11 KLHL29 LAPTM4A LDAH LPIN1 LRATD1 MAPRE3 MATN3 MBOAT2 MFSD2B MSGN1 MYCN MYT1L NBAS NCOA1 NOL10 NT5C1B NTSR2 ODC1 OSR1 OTOF PDIA6 PFN4 POMC PTRHD1 PUM2 PXDN RAB10 RAD51AP2 RDH14 RHOB RNASEH1 RNF144A ROCK2 RPS7 RRM2 RSAD2 SDC1 SELENOI SF3B6 SH3YL1 SLC35F6 SLC66A3 SMC6 SNTG2 SOX11 TAF1B TMEM18 TP53I3 TPO TRAPPC12 TRIB2 TTC32 UBXN2A VSNL1 WDCP WDR35 YWHAQ

Column: NIHMS393293-supplement-3.xls-Basal_deletions-12q24_31
Genes (250): AACS ABCB9 ABTB3 ACACB ACAD10 ACADS ADGRD1 ALDH1L2 ALDH2 ALKBH2 ANAPC5 ANAPC7 ANKLE2 ANKRD13A APPL2 ARL6IP4 ARPC3 ASCL1 ASCL4 ATP2A2 ATP6V0A2 ATXN2 B3GNT4 BCL7A BICDL1 BRAP BRI3BP C12orf42 C12orf43 C12orf75 C12orf76 CABP1 CAMKK2 CCDC60 CCDC62 CCDC63 CCDC92 CDK2AP1 CFAP251 CFAP73 CHFR CHST11 CIT CKAP4 CLIP1 CMKLR1 COQ5 CORO1C COX6A1 CRY1 CUX2 DAO DDX51 DDX54 DDX55 DENR DHX37 DIABLO DNAH10 DRC10 DTX1 DYNLL1 EID3 EIF2B1 EP400 ERP29 FAM216A FAM222A FBRSL1 FBXO21 FBXW8 FICD FOXN4 FZD10 GALNT9 GATC GCN1 GIT2 GLT1D1 GLT8D2 GLTP GOLGA3 GPN3 GTF2H3 HCAR1 HCAR2 HCAR3 HCFC2 HECTD4 HIP1R HNF1A HPD HRK HSP90B1 HSPB8 HVCN1 IFT81 IGF1 IL31 ISCU KCTD10 KDM2B KMT5A KNTC1 KSR2 LHX5 LRRC43 MAP1LC3B2 MAPKAPK5 MED13L MLEC MLXIP MMAB MMP17 MORN3 MPHOSPH9 MSI1 MTERF2 MTRFR MVK MYL2 MYO1H NAA25 NCOR2 NFYB NOC4L NOPCHAP1 NOS1 NT5DC3 NUAK1 OAS1 OAS2 OAS3 OASL OGFOD2 ORAI1 P2RX2 P2RX4 P2RX7 PAH PEBP1 PGAM5 PHETA1 PITPNM2 PIWIL1 PLA2G1B PLBD2 PMCH POLE POLR3B POP5 PPP1CC PPTC7 PRDM4 PRKAB1 PSMD9 PTPN11 PUS1 PWP1 PXMP2 PXN RAB35 RAD9B RAN RASAL1 RBM19 RFC5 RFLNA RFX4 RHOF RIC8B RILPL1 RILPL2 RIMBP2 RITA1 RNF10 RNF34 RNFT2 RPH3A RPL6 RPLP0 RSRC2 SART3 SBNO1 SCARB1 SDS SDSL SELPLG SETD1B SFSWAP SH2B3 SIRT4 SLC15A4 SLC41A2 SLC8B1 SNRNP35 SPPL3 SPRING1 SRRM4 SRSF9 SSH1 STAB2 STX2 SUDS3 SVOP TAOK3 TBX3 TBX5 TCHP TCP11L2 TCTN1 TCTN2 TDG TESC TMED2 TMEM116 TMEM119 TMEM120B TMEM132B TMEM132C TMEM132D TMEM233 TMEM263 TPCN1 TRAFD1 TRIAP1 TRPV4 TXNRD1 UBC UBE3B ULK1 UNC119B UNG UQCC6 USP30 VPS29 VPS33A VPS37B VSIG10 WASHC4 WSB2 WSCD2 ZCCHC8 ZNF10 ZNF140 ZNF26 ZNF268 ZNF605 ZNF664 ZNF84

Column: NIHMS393293-supplement-3.xls-Basal_deletions-6q25_3_1
Genes (154): ABRACL ACAT2 ADAT2 ADGB ADGRG6 AFDN AGPAT4 AHI1 AIG1 AKAP12 ARFGEF3 ARID1B BCLAF1 C6orf118 C6orf120 CCDC170 CCDC28A CCR6 CEP43 CITED2 CLDN20 CNKSR3 DACT2 DCPH1 DLL1 DYNLT1 DYNLT2 ECT2L EPM2A ERMARD ESR1 EZR FAM120B FBXO30 FBXO5 FNDC1 FRMD1 FUCA2 GINM1 GPR31 GRM1 GTF2H5 HBS1L HEBP2 HECA HIVEP2 IFNGR1 IGF2R IL20RA IL22RA2 IPCEF1 IYD KATNA1 KIF25 LATS1 LPA LRP11 LTV1 MAP3K4 MAP3K5 MAP7 MAS1 MPC1 MRPL18 MTFR2 MTHFD1L MTRF1L MYB MYCT1 NHSL1 NMBR NOX3 NUP43 OLIG3 OPRM1 PACRG PBOV1 PCMT1 PDCD2 PDE10A PDE7B PERP PEX3 PEX7 PHACTR2 PHF10 PLAGL1 PLEKHG1 PLG PNLDC1 PPIL4 PPP1R14C PRKN PRR18 PSMB1 QKI RAB32 RAET1E RAET1G RAET1L REPS1 RGS17 RMND1 RNASET2 RPS6KA2 RSPH3 SAMD5 SASH1 SCAF8 SERAC1 SF3B5 SFT2D1 SHPRH SLC22A1 SLC22A2 SLC22A3 SLC35D3 SMOC2 SNX9 SOD2 STX11 STXBP5 SUMO4 SYNE1 SYNJ2 SYTL3 TAB2 TAGAP TBP TBXT TCP1 TFB1M THBS2 TIAM2 TMEM181 TMEM242 TNFAIP3 TTLL2 TULP4 TXLNB ULBP1 ULBP2 ULBP3 UNC93A UST UTRN VIP VTA1 WDR27 WTAP ZBTB2 ZC2HC1B ZC3H12D ZDHHC14

Column: NIHMS393293-supplement-3.xls-Basal_deletions-8p22
Genes (173): ADAM18 ADAM2 ADAM28 ADAM32 ADAM7 ADAM9 ADAMDEC1 ADGRA2 ADRA1A ADRB3 ANK1 AP3M2 ASAH1 ASH2L ATP6V1B2 BAG4 BIN3 BMP1 BNIP3L BRF2 C8orf58 CCAR2 CCDC25 CDCA2 CHMP7 CHRNA2 CHRNA6 CHRNB3 CLU CNOT7 CSGALNACT1 DCTN6 DDHD2 DKK4 DMTN DOCK5 DOK2 DPYSL2 DUSP26 DUSP4 EBF2 EGR3 EIF4EBP1 ELP3 ENTPD4 EPHX2 ERLIN2 ESCO2 EXTL3 FBXO16 FGF17 FGF20 FGFR1 FGL1 FHIP2B FNTA FZD3 GFRA2 GINS4 GNRH1 GOLGA7 GOT1L1 GPAT4 GSR GTF2E2 HGSNAT HMBOX1 HOOK3 HR HTRA4 IDO1 IDO2 IKBKB INTS10 INTS9 KAT6A KCNU1 KCTD9 KIF13B LEPROTL1 LETM2 LGI3 LOXL2 LPL LSM1 LZTS1 MAK16 MBOAT4 MICU3 MSR1 MTMR7 MTUS1 NAT1 NAT2 NEFL NEFM NKX2-6 NKX3-1 NKX6-3 NPM2 NRG1 NSD3 NUDT18 NUGGC PBK PCM1 PDGFRL PDLIM2 PEBP4 PHYHIP PIWIL2 PLAT PLEKHA2 PLPBP PLPP5 PNMA2 PNOC POFUT3 POLB POLR3D POMK POTEA PPP2CB PPP2R2A PPP3CC PSD3 PTK2B PURG R3HCC1 RAB11FIP1 RBPMS REEP4 RHOBTB2 RNF122 RNF170 SARAF SCARA3 SCARA5 SFRP1 SFTPC SH2D4A SLC18A1 SLC20A2 SLC25A37 SLC39A14 SLC7A2 SMIM19 SORBS3 STAR STC1 STMN4 TACC1 TCIM TEX15 THAP1 TM2D2 TNFRSF10A TNFRSF10B TNFRSF10C TNFRSF10D TRIM35 TTI2 TUSC3 UBXN8 UNC5D VDAC3 VPS37A WRN XPO7 ZDHHC2 ZMAT4 ZNF395 ZNF703

Column: NIHMS393293-supplement-3.xls-Basal_deletions-2q22_1
Genes (1161): AAK1 AAMP ABCA12 ABCB11 ABCB6 ABCG5 ABCG8 ABHD1 ABI2 ACADL ACKR3 ACMSD ACOXL ACP1 ACSL3 ACTG2 ACTR1B ACTR2 ACTR3 ACVR1 ACVR1C ACVR2A ACYP2 ADAM17 ADAM23 ADCY3 ADD2 ADGRF3 ADI1 ADRA2B AFF3 AFTPH AGAP1 AGBL5 AGFG1 AGPS AGXT AKAP19 ALK ALKAL2 ALLC ALMS1 ALPG ALPI ALPP ALS2 AMER3 AMMECR1L ANAPC1 ANKAR ANKMY1 ANKRD23 ANKRD30BL ANKRD36 ANKRD36B ANKRD39 ANKRD44 ANKRD53 ANKZF1 ANO7 ANTXR1 ANXA4 AOX1 AP1S3 APLF APOB AQP12A AQP12B ARHGAP15 ARHGAP25 ARHGEF33 ARHGEF4 ARID5A ARL4C ARL5A ARL6IP6 ARMC9 ARPC2 ASAP2 ASB1 ASB18 ASB3 ASIC4 ASNSD1 ASPRV1 ASTL ASXL2 ATAD2B ATF2 ATG16L1 ATG4B ATG9A ATIC ATL2 ATOH8 ATP5MC3 ATP6V1B1 ATP6V1C2 ATP6V1E2 ATRAID AUP1 B3GALT1 B3GNT2 B3GNT7 BABAM2 BARD1 BAZ2B BBS5 BCL11A BCL2L11 BCS1L BIN1 BIRC6 BMP10 BMPR2 BOK BOLA3 BOLL BUB1 BZW1 C1D C1QL2 C2orf15 C2orf42 C2orf66 C2orf68 C2orf69 C2orf72 C2orf76 C2orf78 C2orf80 C2orf81 CAB39 CACNB4 CAD CALCRL CALM2 CAMKMT CAPG CAPN10 CAPN13 CAPN14 CARF CASP10 CASP8 CATIP CATSPERT CAVIN2 CCDC121 CCDC138 CCDC141 CCDC142 CCDC148 CCDC150 CCDC74A CCDC74B CCDC85A CCDC88A CCDC93 CCL20 CCNT2 CCNYL1 CCT4 CCT7 CD207 CD28 CD302 CD8A CD8B CDC42EP3 CDCA7 CDK15 CDK5R2 CDKL4 CEBPZ CENPA CENPO CEP68 CERKL CERS6 CFAP210 CFAP221 CFAP36 CFAP65 CFLAR CGREF1 CHAC2 CHCHD5 CHN1 CHPF CHRNA1 CHRND CHRNG CHST10 CIAO1 CIB4 CIMIP2C CIMIP5 CIMIP6 CIRSR CKAP2L CLASP1 CLEC4F CLHC1 CLIP4 CLK1 CMKLR2 CMPK2 CNGA3 CNNM3 CNNM4 CNOT11 CNOT9 CNPPD1 CNRIP1 CNTNAP5 COA5 COBLL1 COL3A1 COL4A3 COL4A4 COL5A2 COL6A3 COLEC11 COMMD1 COPS7B COPS8 COPS9 COQ10B COX5B COX7A2L CPO CPS1 CPSF3 CRACDL CREB1 CREG2 CRIM1 CRIPT CRYBA2 CRYGA CRYGB CRYGC CRYGD CSRNP3 CTDSP1 CTLA4 CTNNA2 CUL3 CWC22 CXCR1 CXCR2 CXCR4 CYBRD1 CYP1B1 CYP20A1 CYP26B1 CYP27A1 CYP27C1 CYRIA CYS1 CYTIP D2HGDH DAPL1 DARS1 DAW1 DBI DCAF17 DCTN1 DDX1 DDX18 DEMA1 DES DGKD DGUOK DHRS9 DHX57 DIS3L2 DLX1 DLX2 DNAAF10 DNAH6 DNAH7 DNAJB2 DNAJC10 DNAJC27 DNAJC5G DNER DNMT3A DNPEP DOCK10 DOK1 DPP10 DPP4 DPY30 DPYSL5 DQX1 DRC1 DRC11 DTNB DTYMK DUSP11 DUSP19 DUSP2 DUSP28 DYNC1I2 DYNC2LI1 DYSF DYTN E2F6 ECEL1 ECRG4 EDAR EEF1B2 EFEMP1 EFHD1 EFR3B EGR4 EHBP1 EHD3 EIF2AK2 EIF2AK3 EIF2B4 EIF4E2 EIF5B EIPR1 ELMOD3 EMILIN1 EML4 EML6 EMX1 EN1 EPAS1 EPB41L5 EPC2 EPCAM EPHA4 ERBB4 ERCC3 ERLEC1 ERMN ESPNL ETAA1 EVA1A EVX2 EXOC6B FABP1 FAHD2A FAHD2B FAM110C FAM117B FAM124B FAM161A FAM168B FAM171B FAM178B FAM228A FANCL FAP FARP2 FARSB FASTKD1 FASTKD2 FBLN7 FBXO11 FBXO36 FBXO41 FBXO48 FER1L5 FEV FEZ2 FHL2 FIGLA FIGN FKBP1B FKBP7 FLACC1 FMNL2 FN1 FNDC4 FOSL2 FOXD4L1 FOXI3 FOXN2 FRZB FSHR FZD5 FZD7 G6PC2 GAD1 GAL3ST2 GALM GALNT13 GALNT14 GALNT3 GALNT5 GBX2 GCA GCC2 GCFC2 GCG GCKR GDF7 GEMIN6 GEN1 GFPT1 GGCX GIGYF2 GKN1 GKN2 GLB1L GLI2 GLS GMCL1 GMPPA GNLY GORASP2 GPAT2 GPATCH11 GPBAR1 GPC1 GPD2 GPN1 GPR148 GPR155 GPR17 GPR35 GPR39 GPR45 GPR55 GPR75 GRB14 GREB1 GRHL1 GTF2A1L GTF3C2 GTF3C3 GULP1 GYPC HAAO HADHA HADHB HAT1 HDAC4 HDLBP HEATR5B HECW2 HES6 HIBCH HJURP HK2 HNMT HNRNPA3 HNRNPLL HOXD1 HOXD10 HOXD11 HOXD12 HOXD13 HOXD3 HOXD4 HOXD8 HOXD9 HPCAL1 HS1BP3 HS6ST1 HSPD1 HSPE1 HTR2B HTRA2 HYCC2 IAH1 ICA1L ICOS ID2 IDH1 IFIH1 IFT172 IFT54 IFT70A IGFBP2 IGFBP5 IHH IKZF2 IL18R1 IL18RAP IL1A IL1B IL1R1 IL1R2 IL1RN IL33R IL36A IL36B IL36G IL36R IL36RN IL37 IL38 ILKAP IMMT IMP4 ING5 INHA INHBB INO80B INO80D INPP1 INPP4A INPP5D INSIG2 IRS1 ITGA4 ITGA6 ITGAV ITGB1BP1 ITGB6 ITM2C ITPRID2 ITPRIPL1 ITSN2 IWS1 KANSL1L KANSL3 KCMF1 KCNE4 KCNF1 KCNG3 KCNH7 KCNIP3 KCNJ13 KCNJ3 KCNK12 KCNK3 KCNS3 KCTD18 KDM3A KHK KIDINS220 KIF1A KIF3C KIF5C KLF11 KLF7 KLHL23 KLHL29 KLHL30 KLHL41 KRCC1 KRTCAP3 KYNU LANCL1 LAPTM4A LBH LBX2 LCLAT1 LCT LDAH LGALSL LHCGR LIMS1 LIMS2 LIPT1 LMAN2L LNPK LONRF2 LOXL3 LPIN1 LRATD1 LRP1B LRP2 LRPPRC LRRFIP1 LRRTM1 LRRTM4 LTBP1 LY75 LYG1 LYG2 LYPD1 LYPD6 LYPD6B M1AP MAB21L4 MAL MALL MAP2 MAP3K19 MAP3K2 MAP3K20 MAP4K3 MAP4K4 MAPRE3 MARCO MARS2 MAT2A MATN3 MBD5 MBOAT2 MCEE MCFD2 MCM6 MDH1 MDH1B MEIS1 MEMO1 MERTK METAP1D METTL21A METTL5 METTL8 MFF MFSD2B MFSD6 MGAT4A MGAT5 MITD1 MLPH MMADHC MOB1A MOB4 MOGAT1 MOGS MORN2 MPHOSPH10 MPP4 MPV17 MREG MRPL19 MRPL30 MRPL33 MRPL35 MRPL44 MRPL53 MRPS5 MRPS9 MSGN1 MSH2 MSH6 MSTN MTA3 MTERF4 MTHFD2 MTIF2 MTLN MTX2 MXD1 MYCN MYL1 MYO1B MYO3B MYO7B MYT1L MZT2A MZT2B NAB1 NABP1 NAGK NAT8 NBAS NBEAL1 NCAPH NCK2 NCKAP1 NCKAP5 NCOA1 NDUFA10 NDUFAF7 NDUFB3 NDUFS1 NEB NEMP2 NEU2 NEU4 NEURL3 NEUROD1 NFE2L2 NFU1 NGEF NHEJ1 NIF3L1 NIFK NLRC4 NMI NMS NMUR1 NOL10 NOP58 NOSTRIN NOTO NPAS2 NPHP1 NPPC NR4A2 NRBP1 NRP2 NRXN1 NT5C1B NTSR2 NUCLEOLIN NUP35 NXPH2 NYAP2 OBSL1 ODC1 OLA1 OR6B2 OR6B3 ORC2 ORC4 ORMDL1 OSBPL6 OSGEPL1 OSR1 OST4 OTOF OTOS OTX1 OXER1 PAIP2B PAPOLG PARD3B PASK PAX3 PAX8 PCARE PCBP1 PCGF1 PCYOX1 PDCD1 PDCL3 PDE11A PDE1A PDE6D PDIA6 PDK1 PECR PELI1 PER2 PEX13 PFN4 PGAP1 PHOSPHO2 PID1 PIGF PIKFYVE PJVK PKDCC PKP4 PLA2R1 PLB1 PLCD4 PLCL1 PLEK PLEKHA3 PLEKHB2 PLEKHH2 PLEKHM3 PLGLB2 PMS1 PNKD PNO1 PNPT1 POLE4 POLR1A POLR1B POLR2D POMC POTEE POTEF POU3F3 PPIG PPIL3 PPM1B PPM1G PPP1CB PPP1R1C PPP1R21 PPP1R7 PPP3R1 PPP4R3B PRADC1 PREB PREPL PRKAG3 PRKCE PRKD3 PRKRA PRLH PROC PROKR1 PROM2 PRPF40A PRR21 PRR30 PSD4 PSMD1 PSMD14 PSME4 PTCD3 PTH2R PTMA PTPN18 PTPN4 PTPRN PTRHD1 PUM2 PUS10 PXDN QPCT QTMAN R3HDM1 RAB10 RAB11FIP5 RAB17 RAB1A RAB3GAP1 RAB6C RABL2A RAD51AP2 RALB RAMP1 RANBP2 RAPGEF4 RAPH1 RASGRP3 RBKS RBM43 RBM44 RBM45 RBMS1 RDH14 REEP1 REG1A REG1B REG3A REG3G REL RESP18 RETREG2 RETSAT REV1 RFTN2 RFX8 RGPD3 RGPD4 RGPD8 RHBDD1 RHOB RHOQ RIF1 RMDN2 RMND5A RNASEH1 RND3 RNF103 RNF144A RNF149 RNF181 RNF25 RNPEPL1 ROCK2 RPE RPIA RPL31 RPL37A RPRM RPS27A RPS7 RRM2 RSAD2 RTKN RTN4 RTP5 RUFY4 SAG SANBR SAP130 SATB2 SCG2 SCLY SCN1A SCN2A SCN3A SCN7A SCN9A SCRN3 SCTR SDC1 SELENOI SEMA4C SEMA4F SERPINE2 SERTAD2 SESTD1 SF3B1 SF3B6 SFT2D3 SFTPB SFXN5 SGO2 SGPP2 SH2D6 SH3BP4 SH3RF3 SH3YL1 SIX2 SIX3 SLC11A1 SLC16A14 SLC19A3 SLC1A4 SLC20A1 SLC23A3 SLC25A12 SLC30A3 SLC30A6 SLC35F5 SLC35F6 SLC38A11 SLC39A10 SLC3A1 SLC40A1 SLC4A10 SLC4A1AP SLC4A3 SLC4A5 SLC5A6 SLC5A7 SLC66A3 SLC67A2 SLC8A1 SLC9A2 SLC9A4 SMARCAL1 SMC6 SMPD4 SMYD1 SMYD5 SNED1 SNORC SNRNP200 SNRNP27 SNRPG SNTG2 SNX17 SOCS5 SOS1 SOWAHC SOX11 SP100 SP110 SP140 SP140L SP3 SP5 SP9 SPAG16 SPAST SPATA3 SPATA31H1 SPATS2L SPC25 SPDYA SPEG SPHKAP SPMIP9 SPOPL SPP2 SPR SPRED2 SPTBN1 SRBD1 SRD5A2 SRSF7 SSB ST3GAL5 ST6GAL2 STAM2 STAMBP STARD7 STAT1 STAT4 STEAP3 STK11IP STK16 STK17B STK25 STK36 STK39 STON1 STON1-GTF2A1L STPG4 STRADB STRN SUCLG1 SULT1C2 SULT1C3 SULT1C4 SULT6B1 SUMO1 SUPT7L TACR1 TAF1B TANC1 TANK TBC1D8 TBR1 TCF23 TCF7L1 TEKT4 TET3 TEX261 TEX44 TFCP2L1 TFPI TGFA TGFBRAP1 TGOLN2 THADA THAP4 THNSL2 THSD7B THUMPD2 TIA1 TIGD1 TIMCC TLK1 TLX2 TM4SF20 TMBIM1 TMEFF2 TMEM127 TMEM131 TMEM150A TMEM163 TMEM169 TMEM17 TMEM177 TMEM178A TMEM18 TMEM182 TMEM185B TMEM198 TMEM214 TMEM237 TMEM37 TMEM87B TMSB10 TNFAIP6 TNP1 TNS1 TOGARAM2 TP53I3 TPO TPRKB TRABD2A TRAK2 TRAPPC12 TRIB2 TRIM43 TRIM54 TRIP12 TRMT61B TRPM8 TSGA10 TSLIG2 TSLIG3A TSN TSPYL6 TTC21B TTC27 TTC31 TTC32 TTC7A TTL TTLL4 TTN TUBA3D TUBA3E TUBA4A TUBA4B TWIST2 TXNDC9 TYW5 UBE2E3 UBE2F UBR3 UBXN2A UBXN4 UCN UGGT1 UGP2 UGT1A1 UGT1A10 UGT1A3 UGT1A4 UGT1A5 UGT1A6 UGT1A7 UGT1A8 UGT1A9 UNC50 UNC80 UPP2 USP34 USP37 USP39 USP40 UXS1 VAMP5 VAMP8 VAX2 VIL1 VIT VMA22 VPS54 VRK2 VSNL1 VWA3B VWC2L WBP1 WDCP WDFY1 WDPCP WDR12 WDR33 WDR35 WDR43 WDR54 WDR75 WDSUB1 WIPF1 WNT10A WNT6 XDH XIRP2 XPO1 XRCC5 YIPF4 YPEL5 YWHAQ ZAP70 ZC3H15 ZC3H6 ZC3H8 ZDBF2 ZEB2 ZFAND2B ZFP36L2 ZNF142 ZNF2 ZNF385B ZNF512 ZNF513 ZNF514 ZNF638 ZNF804A ZNG1B ZRANB3 ZSWIM2

Column: NIHMS393293-supplement-3.xls-Her2_deletions-6q27
Genes (47): ACAT2 AFDN AGPAT4 C6orf118 C6orf120 CCR6 CEP43 DACT2 DLL1 DYNLT2 ERMARD FAM120B FRMD1 GPR31 IGF2R KIF25 LPA MAP3K4 MAS1 MPC1 MRPL18 PACRG PDCD2 PDE10A PHF10 PLG PNLDC1 PRKN PRR18 PSMB1 QKI RNASET2 RPS6KA2 SFT2D1 SLC22A1 SLC22A2 SLC22A3 SMOC2 SOD2 TBP TBXT TCP1 THBS2 TTLL2 UNC93A WDR27 WTAP

Column: NIHMS393293-supplement-3.xls-Her2_deletions-11q25
Genes (96): ACAD8 ACRV1 ADAMTS15 ADAMTS8 APLP2 ARHGAP32 B3GAT1 BARX2 BLID BSX CCDC15 CDON CHEK1 CLMP CRTAM DCPS DDX25 EI24 ESAM ETS1 FEZ1 FLI1 FOXRED1 FYRD1 GLB1L2 GLB1L3 GRAMD1B HEPACAM HEPN1 HSPA8 HYLS1 IGSF9B JAM3 JHY KCNJ1 KCNJ5 KIRREL3 MSANTD2 NCAPD3 NFRKB NRGN NTM OPCML OR10G4 OR10G7 OR10G8 OR10G9 OR10S1 OR4D5 OR6M1 OR6T1 OR6X1 OR8A1 OR8B12 OR8B2 OR8B3 OR8B4 OR8B8 OR8D1 OR8D2 OR8D4 OR8G5 PANX3 PATE1 PATE2 PATE3 PATE4 PKNOX2 PRDM10 PUS3 ROBO3 ROBO4 RPUSD4 SCN3B SIAE SIRAL1 SLC37A2 SNX19 SPA17 SPATA19 SRPRA ST14 ST3GAL4 STT3A THYN1 TIRAP TMEM218 TMEM225 TMEM45B TP53AIP1 UBASH3B VPS26B VSIG2 VWA5A ZBTB44 ZNF202

Column: NIHMS393293-supplement-3.xls-Her2_deletions-17q21_31
Genes (176): AARSD1 ACBD4 ACLY ADAM11 AOC2 AOC3 ARHGAP27 ARL17B ARL4D ASB16 ATP6V0A1 ATXN7L3 BECN1 BRCA1 C1QL1 CAVIN1 CCDC43 CCR10 CCR7 CD300LG CFAP97D1 CNP CNTD1 CNTNAP1 COA3 COASY CRHR1 DBF4B DCAKD DHX58 DHX8 DNAAF19 DNAJC7 DUSP3 EFTUD2 EIF1 ETV4 EZH1 FAM171A2 FKBP10 FMNL1 FZD2 G6PC1 G6PC3 GAST GFAP GHDC GJC1 GJD3 GPATCH8 GRN HAP1 HCRT HDAC5 HEXIM1 HEXIM2 HIGD1B HROB HSD17B1 HSPB9 IFI35 IGFBP4 ITGA2B JUP KANSL1 KAT2A KCNH4 KIF18B KLHL10 KLHL11 KRT10 KRT12 KRT13 KRT14 KRT15 KRT16 KRT17 KRT19 KRT20 KRT222 KRT23 KRT24 KRT25 KRT26 KRT27 KRT28 KRT31 KRT32 KRT33A KRT33B KRT34 KRT35 KRT36 KRT37 KRT38 KRT39 KRT40 KRT9 KRTAP1-1 KRTAP1-3 KRTAP1-5 KRTAP17-1 KRTAP2-1 KRTAP2-2 KRTAP2-4 KRTAP3-1 KRTAP3-2 KRTAP3-3 KRTAP4-1 KRTAP4-11 KRTAP4-12 KRTAP4-2 KRTAP4-3 KRTAP4-4 KRTAP4-5 KRTAP4-7 KRTAP4-8 KRTAP4-9 KRTAP9-2 KRTAP9-4 KRTAP9-8 KRTAP9-9 LRRC37A LRRC37A2 LSM12 MAP3K14 MAPT MEIOC MEOX1 MLX MPP2 MPP3 NAGLU NAGS NBR1 NKIRAS2 NMT1 NSF NT5C3B ODAD4 P3H4 PLCD3 PLEKHH3 PLEKHM1 PPY PSMC3IP PSME3 PYY RAB5C RAMP2 RETREG3 RND2 RPL27 RUNDC1 RUNDC3A SLC25A39 SLC4A1 SMARCE1 SOST SPATA32 SPPL2C STAT3 STAT5A STAT5B STH TMEM101 TMEM106A TMUB2 TNS4 TOP2A TUBG1 TUBG2 UBTF VAT1 VPS25 WNK4
